Paper: PMC10866067 (part 2 of 2)
Gene lists read by software from the paper's tables and supplementary files (Rummagene). Names were converted to human gene symbols, whatever the organism studied; row order is not kept.

Column: EVA-17-e13655-s002.xlsx-Table_S11-Unnamed_4
Genes (2269): A1BG, AAK1, ABCA1, ABCB8, ABCC4, ABCC8, ABCC9, ABCD2, ABHD5, ABI1, ACACB, ACAP3, ACBD3, ACER3, ACLY, ACOT4, ACOX1, ACSL4, ACSS2, ACSS3, ACVR1, ADARB2, ADCK2, ADCY1, ADCY3, ADCY5, ADCY6, ADCY8, ADCY9, ADD1, ADH1A, ADH5, ADIPOR2, ADNP2, ADPGK, ADRB2, AFF2, AFF4, AGAP1, AGAP3, AGFG1, AGO3, AGO4, AGRN, AHDC1, AHI1, AHR, AIMP1, AIP, AJAP1, AKAP6, AKAP9, AKR1C3, AKT1, AKTIP, ALDH18A1, ALDH5A1, ALDH7A1, ALG11, ALG13, ALG5, ALK, ALPK2, ALPL, ALS2, ALYREF, AMACR, AMER2, AMPH, ANAPC13, ANAPC5, ANK1, ANK2, ANK3, ANO1, ANO10, ANO3, ANO4, ANO7, ANO8, AP1AR, AP1G1, AP2A1, AP3B1, AP3B2, AP3S1, AP4B1, APBA1, APBA2, APBB2, APC, APC2, APEX2, APLF, APMAP, APOA4, APOL3, APOL6, APTX, AQP8, ARAP3, AREL1, ARF1, ARF3, ARF6, ARFGEF1, ARFGEF2, ARL16, ARL5B, ARL8A, ARL9, ARMC1, ARMC5, ARMC6, ARMC8, ARNT2, ARPC4, ARPC5, ARRB1, ARSJ, ASAH1, ASAP1, ASB1, ASB13, ASB8, ASCC2, ASGR2, ASH1L, ASIC1, ASIC2, ASL, ASPH, ASTN1, ASTN2, ATAD2, ATAD5, ATE1, ATF4, ATF5, ATF7IP, ATG2A, ATG4B, ATG4C, ATG7, ATG9A, ATL2, ATL3, ATMIN, ATN1, ATOX1, ATP5PD, ATP6V0A1, ATP7A, ATP7B, ATRN, AUP1, AURKAIP1, AUTS2, AVEN, AVL9, BAALC, BAAT, BACC1, BACH2, BAG1, BAG3, BAHD1, BANP, BATF, BAX, BAZ1A, BAZ2A, BBIP1, BBS2, BBS4, BBS9, BBX, BCAR1, BCCIP, BCL7A, BCL9, BCL9L, BCOR, BCR, BECN1, BEND5, BFAR, BICD1, BICD2, BICRA, BIN1, BIRC6, BIVM, BLMH, BLNK, BMAL1, BMAL2, BMF, BMP1, BMP2, BMP2K, BMP4, BMPR2, BNIP1, BOD1, BOLA2, BOLA3, BPI, BPNT2, BPTF, BRD2, BRD3, BRD4, BRD8, BRIP1, BRK1, BRPF1, BRSK1, BRSK2, BSDC1, BSN, BTAF1, BTBD3, BTBD7, BTBD8, BTC, BTG1, BTG3, BTNL3, BUD23, C1QA, C1QC, C2, C21orf91, C22orf23, C2CD5, C3, CABP7, CADM2, CADM3, CADM4, CALN1, CAND1, CANT1, CARD8, CARM1, CARTPT, CASD1, CASP1, CASP8, CASS4, CBARP, CBL, CBR1, CBS, CBX1, CCAR1, CCDC59, CCDC88A, CCDC88C, CCDC9, CCL20, CCL24, CCL25, CCN1, CCN2, CCND2, CCNE1, CCNI, CCNT1, CCNY, CCR3, CCR5, CCS, CD22, CD244, CD247, CD53, CD58, CD83, CD9, CDC16, CDC26, CDC42, CDC42BPA, CDC42BPB, CDC42EP1, CDC73, CDCP1, CDHR1, CDHR2, CDIPT, CDK10, CDK13, CDK14, CDK15, CDK16, CDK20, CDK6, CDKL5, CDR2, CEBPA, CEL, CELF2, CELF4, CELF5, CENPE, CENPW, CEP57, CEP97, CERS1, CERS2, CETN1, CETP, CFHR2, CFLAR, CGNL1, CHAC2, CHAF1B, CHD3, CHD4, CHD5, CHD7, CHD8, CHD9, CHKA, CHMP7, CHST1, CHST3, CIB2, CIC, CIPC, CIRSR, CIZ1, CKAP5, CKLF, CLCN1, CLDN1, CLIC1, CLIC4, CLIC5, CLINT1, CLMN, CLN3, CLNK, CLOCK, CLP1, CLRN1, CLSTN1, CLSTN2, CLSTN3, CLU, CLVS2, CMC1, CMC4, CMTR1, CMTR2, CNBP, CNFN, CNGB3, CNN2, CNNM1, CNNM2, CNNM4, CNOT1, CNOT2, CNOT3, CNTD1, CNTN2, CNTN4, CNTN5, COA4, COASY, COG5, COL4A5, COLQ, COMP, COPA, COPB2, COPS6, COPS8, COPZ1, COQ4, CORIN, COX19, COX5B, CPEB1, CPEB3, CPEB4, CPED1, CPLX2, CPNE3, CPNE4, CPSF3, CPSF4, CPSF7, CPXM1, CRBN, CRCP, CREB1, CREB5, CREG2, CREM, CRHR1, CRIP1, CRIPT, CRK, CROCC, CRTC1, CRY1, CRY2, CRYAB, CRYL1, CSE1L, CSF1, CSMD1, CSMD3, CSN2, CSN3, CSNK2B, CSPG4, CSPP1, CSRP2, CSTF3, CTBP1, CTBP2, CTDP1, CTH, CTU1, CTXN3, CUBN, CUL4B, CUL5, CUX1, CUX2, CWC25, CWC27, CXCR1, CXXC1, CXXC5, CYLD, CYREN, CYTH3, CYYR1, DAAM1, DAB1, DACH2, DACT1, DAG1, DAO, DAPK3, DBF4, DCAF7, DCC, DCLK1, DCLK2, DCP1B, DCP2, DCTN1, DCUN1D1, DCUN1D4, DDA1, DDAH1, DDB1, DDHD1, DDHD2, DDI2, DDIT4, DDR1, DDR2, DDX10, DDX46, DDX51, DEDD, DEGS1, DFFA, DGAT1, DGKB, DGKE, DGKI, DGKK, DHDH, DHRS4, DHRS7, DHRSX, DHX15, DHX30, DHX36, DHX38, DHX40, DHX8, DIDO1, DIP2A, DIP2C, DIS3, DISC1, DISP2, DISP3, DLG1, DLG4, DLG5, DLK1, DLL4, DMBT1, DMD, DMXL1, DMXL2, DNAAF2, DNAH9, DNM1L, DNM2, DNMT1, DOC2B, DOCK3, DOCK6, DOCK7, DOHH, DOK1, DOP1A, DOT1L, DPCD, DPEP1, DPF3, DPH1, DPM2, DPM3, DPP10, DPP3, DPP7, DQX1, DRC10, DRC7, DRG2, DSCAM, DSG2, DTX2, DTX4, DUS2, DUS3L, DUS4L, DVL1, DVL3, DYRK4, DYSF, DZIP1, E2F3, E2F4, EBF1, EBF2, EBF3, EBNA1BP2, ECEL1, ECM2, EDAR, EDC3, EDF1, EEA1, EEF1A1, EEF2, EEPD1, EFHB, EFNB1, EFNB2, EFR3A, EFR3B, EGF, EGLN2, EGR1, EGR3, EHBP1, EHMT1, EIF3A, EIF3C, EIF3G, EIF5B, ELF1, ELFN1, ELK1, ELK4, ELL, ELMO1, ELMO2, ELOB, ELOC, ELOF1, ELP1, EMC10, EMC2, EMC4, EMID1, EMP2, ENKD1, ENOX1, ENSA, EP300, EP400, EPAS1, EPHA3, EPHA4, EPHA5, EPHA6, EPHA8, EPHB2, EPHB3, EPHB4, EPM2A, EPN1, EPS15, EPS8, ERAP2, ERBB4, ERC2, ERCC8, ERF, ERMP1, ESPL1, ESRRB, ESRRG, ESYT1, ESYT2, ETNK1, ETV4, EXD2, EXOC2, EXOC3, EXOC6, EXOC7, EXOC8, EXT1, EYA3, EYS, EZH2, FAM3A, FAM3C, FAT1, FAT3, FAT4, FAXC, FBF1, FBLN1, FBLN2, FBN2, FBXL3, FBXL4, FBXO11, FBXO2, FBXO41, FBXW11, FBXW2, FBXW5, FBXW7, FBXW8, FCGR1A, FCHO1, FCRL5, FDPS, FDX2, FER, FFAR3, FGF12, FGF13, FGF14, FGF16, FGF6, FGF9, FHDC1, FIG4, FIS1, FITM2, FKBP3, FLI1, FLRT1, FLRT2, FLRT3, FMN1, FMN2, FMNL2, FMNL3, FMO5, FNBP1, FNDC4, FNDC5, FOS, FOXB1, FOXF2, FOXJ2, FOXL1, FOXN2, FOXN3, FOXO3, FOXO6, FOXP4, FRAS1, FREM1, FREM2, FRMD5, FRMD8, FRRS1, FRY, FRYL, FSCN1, FSD1, FSHR, FSTL3, FTCDNL1, FTO, FUBP3, FURIN, FUS, FUT8, FZD1, FZD3, FZR1, G2E3, G3BP1, G6PD, GAB1, GALE, GALT, GAS6, GAS7, GATA2, GATA3, GBA2, GBX2, GCC2, GCDH, GCHFR, GCKR, GCSH, GET1, GFOD2, GFPT2, GFRA1, GFRA2, GGA1, GGA3, GGCT, GGH, GHR, GHSR, GINM1, GLI2, GLI4, GLIS1, GLIS2, GLOD5, GLRA2, GMCL1, GMFG, GMNC, GNE, GNL1, GNPAT, GNPTAB, GON4L, GORAB, GPA33, GPAA1, GPAT2, GPC1, GPC3, GPD2, GPER1, GPM6A, GPM6B, GPN1, GPN3, GPR12, GPR19, GPR22, GPR4, GPR52, GPR63, GPRIN3, GPX4, GRB2, GREM2, GRHL1, GRIA1, GRIA2, GRIA4, GRID1, GRID2, GRIK2, GRIK5, GRIP1, GRK4, GRK6, GRM1, GRM3, GRM4, GRM5, GRM6, GRM7, GRM8, GRN, GSAP, GSDME, GSE1, GSG1L, GSK3B, GSX2, GTF2B, GUCY2C, GUF1, HACD3, HACL1, HAUS1, HBP1, HCAR2, HCFC1, HCN2, HCN4, HDAC1, HDAC3, HDAC4, HDAC5, HDAC7, HDAC8, HDHD3, HEBP1, HEBP2, HECW1, HELLS, HELQ, HELZ, HERC1, HERC3, HES5, HES6, HFM1, HGS, HHAT, HHATL, HHLA2, HIBCH, HIF1A, HINT2, HINT3, HIPK1, HIPK2, HIPK3, HK1, HLF, HMCN1, HMCN2, HMGCL, HMGXB3, HNRNPL, HNRNPR, HOOK2, HPD, HPDL, HPRT1, HPSE2, HRURF, HSBP1, HSD17B10, HSDL2, HSF1, HSPA5, HSPA8, HSPA9, HSPB1, HTT, HYDIN, HYLS1, ICA1, ICAM2, ID1, IDH3B, IFFO1, IFIH1, IFIT5, IFRD1, IFT54, IFT80, IFT81, IGF1R, IGFBP4, IGFBP6, IGL, IGSF3, IGSF8, IKBKE, IKZF4, IL17F, IL21R, ILK, IMP3, IMPA1, INF2, ING1, INHBB, INIP, INSC, INSR, INTS8, IPO4, IPO5, IPO8, IPO9, IRF1, IRS2, ISCU, ISOC2, ISY1, ITCH, ITFG2, ITM2A, ITPKB, ITPR1, ITPR3, ITPRID2, ITSN1, ITSN2, IWS1, JADE2, JADE3, JAG2, JDP2, JMJD7, JMY, JPH3, JUN, JUNB, KALRN, KANK1, KAT5, KAT8, KCNA1, KCNA2, KCNB1, KCNB2, KCNC1, KCNC4, KCND2, KCND3, KCNG2, KCNG3, KCNH1, KCNH2, KCNH3, KCNH7, KCNJ3, KCNJ8, KCNK3, KCNK5, KCNN2, KCNN3, KCNQ2, KCNQ3, KCNT1, KCNV1, KCTD2, KCTD7, KCTD9, KDELR3, KDM1A, KDM2A, KDM2B, KDM3B, KDM4A, KDM4C, KDM6A, KEAP1, KHDC4, KHSRP, KIAA1217, KIF1B, KIF1C, KIF25, KIF3C, KIF5A, KIF5C, KIFBP, KIFC3, KITLG, KLC1, KLC2, KLF10, KLF15, KLF2, KLF3, KLF6, KLF7, KLF9, KLHL2, KLHL4, KLHL7, KLHL8, KLK2, KLK8, KMT2C, KMT5A, KMT5B, KNSTRN, KPNB1, KPTN, KRI1, KRR1, KTI12, KYAT3, L1CAM, LAGE3, LAMA1, LAMA2, LAMB1, LAMC1, LAMP1, LARP6, LARP7, LASP1, LAT2, LBH, LCA5, LCOR, LCORL, LCP1, LCP2, LDAH, LDLR, LEF1, LEMD3, LETM1, LFNG, LGMN, LIMK1, LIN37, LIN52, LIPH, LIX1L, LMAN2, LMOD1, LMTK1, LMTK3, LNX2, LPIN1, LPIN3, LPP, LRCH1, LRFN1, LRFN2, LRP1, LRP11, LRP12, LRP3, LRP5, LRP6, LRP8, LRRC2, LRRC4, LRRC7, LRRN1, LRTM2, LSAMP, LSM3, LSM6, LTBP1, LUZP1, LYAR, LYST, LZIC, MACF1, MAFK, MAG, MAGI1, MAGI2, MAIP1, MAK, MAK16, MAL, MAML1, MAML2, MAML3, MAP1A, MAP1B, MAP2, MAP4, MAP7, MAPK1, MAPK3, MAPK8IP1, MAPK8IP2, MAPK8IP3, MAPKAP1, MAPT, MARF1, MARK1, MAST2, MATK, MATN3, MATR3, MBD3, MBD5, MBNL3, MCAM, MCAT, MCCC2, MCF2, MCF2L, MCFD2, MCHR2, MCM3AP, MCRS1, MCTP1, MCTS1, MCU, MDGA1, MDGA2, MDH1B, MDN1, MECP2, MED1, MED13, MED26, MED31, MED9, MEF2A, MEF2C, MEF2D, MEIS2, MEIS3, MEN1, MEP1A, MEPCE, MESD, MET, MEX3A, MEX3D, MFSD6, MGAT2, MGAT3, MGLL, MIB1, MICU2, MICU3, MIEF1, MIER3, MIF, MIIP, MINK1, MKNK2, MLKL, MLLT1, MLLT10, MLLT11, MLXIP, MMP16, MMRN2, MMS19, MN1, MNS1, MOB2, MOB3A, MOB3C, MOG, MON2, MORN3, MORN4, MOS, MPDZ, MPI, MPP2, MPPE1, MPZL2, MRC2, MRNIP, MROH1, MSH3, MSH6, MSI2, MSMO1, MSMP, MSRA, MTAP, MTCL1, MTCL3, MTDH, MTFR1, MTG2, MTMR1, MTMR4, MTMR7, MTMR9, MTSS1, MTURN, MUTYH, MXD3, MXI1, MXRA8, MYCBP, MYCT1, MYH10, MYH14, MYH6, MYH9, MYL6, MYLK, MYLK4, MYNN, MYO10, MYO15A, MYO16, MYO1C, MYO1G, MYO3A, MYO5A, MYO9A, MYO9B, MYT1, MYT1L, MZT1, NAT8, NBAS, NBEA, NBL1, NBR1, NCAM1, NCAM2, NCAN, NCBP2, NCBP3, NCOA1, NCOA2, NCOA6, NCOA7, NCOR1, NDNF, NDRG4, NDST1, NDST2, NEFM, NEGR1, NEK3, NEK7, NELL1, NEMP1, NEO1, NETO2, NF1, NFAT5, NFIB, NFIX, NFKB2, NFKBIA, NFKBIE, NFKBIZ, NFRKB, NFU1, NFX1, NHS, NHSL1, NHSL2, NICN1, NIPA2, NISCH, NKAPL, NKD1, NKTR, NLGN1, NLGN2, NLGN3, NLK, NLRC3, NMBR, NMU, NMUR1, NOD1, NOD2, NOL12, NOL4L, NOL9, NOP16, NOP2, NOP58, NOVA1, NOVA2, NPAS2, NPAS3, NPC1, NPDC1, NPFFR2, NPHP3, NPL, NPLOC4, NPM1, NPRL2, NPTN, NPTXR, NPY2R, NR1D1, NR1D2, NR1I2, NR2C2, NR2F6, NR3C1, NR3C2, NRBF2, NRBP1, NRCAM, NRG3, NRIP1, NRIP2, NRN1, NSD1, NSD3, NSG2, NSMF, NSUN2, NSUN6, NTNG1, NTRK2, NTRK3, NUAK1, NUAK2, NUB1, NUDT4, NUDT8, NUMBL, NUP85, NUPR1, NWD2, NXNL1, NXPH1, NYAP2, OARD1, OAT, OAZ2, OBSCN, OCRL, OGA, OGFR, OGG1, OLA1, OLFM1, OLFM3, OLFM4, ONECUT1, OPN4, OPN5, OPRD1, OPRK1, ORC1, OSTM1, OTOF, OTOP1, OTUB2, OTUD4, OTX2, OXLD1, OXSR1, P2RX3, P2RX7, P2RY1, P2RY10, P3H2, P4HA1, P4HA2, P4HA3, P4HB, P4HTM, PABPC1, PABPN1, PACS1, PAF1, PAK3, PAK4, PAK6, PALD1, PALM, PALM2AKAP2, PAN2, PANK1, PANK2, PANK4, PAQR7, PAQR9, PARD3, PARD3B, PARG, PARN, PARP12, PARP6, PASK, PATL1, PAX3, PAX7, PBK, PBRM1, PBX3, PCBP3, PCBP4, PCDH1, PCDH7, PCDH8, PCDH9, PCLO, PCSK1, PCSK4, PCSK5, PCSK6, PDCD2, PDE12, PDE3A, PDE4B, PDE4D, PDE8A, PDE8B, PDGFA, PDIA3, PDP1, PDXK, PDZD4, PDZD7, PDZD8, PEAK1, PELI1, PEPD, PEX6, PFDN6, PGAP1, PGAP2, PGAP3, PGBD4, PGK1, PGM3, PGPEP1, PHAX, PHC2, PHC3, PHF10, PHF20, PHKG2, PHPT1, PHRF1, PI4KA, PIAS1, PIAS4, PIBF1, PID1, PIGG, PIGS, PIGU, PIGV, PIK3R2, PIM1, PIM2, PIM3, PIN4, PIP, PKM, PKN2, PKP3, PKP4, PLAC9, PLAT, PLAUR, PLCB1, PLCB4, PLCL1, PLEC, PLIN2, PLPP2, PLPP4, PLTP, PMM1, PMS2, PNRC1, POLR1D, POLR1F, POLR3D, PON2, POP5, PORCN, POSTN, PPID, PPIF, PPIL2, PPIL4, PPIP5K1, PPM1B, PPM1E, PPM1H, PPM1K, PPME1, PPP1CB, PPP1R12A, PPP1R13L, PPP4R2, PPRC1, PPT1, PQBP1, PRB3, PRCC, PRDM1, PRDM2, PRDM9, PRDX6, PREB, PRKAG2, PRMT1, PROX1, PRPF18, PRPF3, PRR36, PRRT2, PRRT3, PSD, PSENEN, PSIP1, PSMD1, PSMD2, PSMD9, PSME3, PTBP1, PTF1A, PTGR1, PTK2, PTPRB, PTPRC, PTPRD, PTPRE, PTPRF, PTPRG, PTPRK, PTPRM, PTPRN, PTPRO, PTPRS, PTPRT, PTPRU, PTS, PUF60, PURA, PURB, PURG, PUS3, PUS7, PXMP2, PYGO2, PYY, QSOX1, QSOX2, RAB1A, RAB21, RAB28, RAB30, RAB35, RAB37, RAB3A, RAB3C, RAB4A, RAB6A, RAB8A, RABL3, RAC3, RAD21, RAD54L2, RADIL, RALA, RALYL, RAN, RANGRF, RAP1B, RAPH1, RASA2, RASEF, RASGRP3, RB1, RB1CC1, RBBP6, RBM10, RBM14, RBM15, RBM17, RBM38, RBM39, RBM4, RBM43, RBM47, RBMS2, RBMX2, RBPJ, RC3H1, RCAN1, RCAN2, RCC2, RCE1, RCN3, RCOR1, RDH12, RDH13, REEP2, REEP3, REEP5, RELB, RELN, REPS1, RERG, RERGL, REV3L, RFESD, RFTN1, RFX1, RFX7, RGCC, RGL1, RGMA, RGN, RGS14, RGS17, RGS20, RGS3, RGS5, RHOB, RHOG, RHOH, RHOQ, RHOU, RHPN1, RIBC2, RIC8A, RIF1, RIMS1, RIMS2, RIMS3, RIN2, RIPK1, RLBP1, RMDN3, RNF11, RNF14, RNF141, RNF24, RNF31, RNF34, RNF5, RNFT1, RNH1, RNPS1, ROBO1, ROBO2, ROCK1, ROMO1, ROR2, RORB, RP2, RPA1, RPA2, RPAP3, RPF1, RPF2, RPGRIP1L, RPP25, RPRD2, RPS4X, RPTOR, RRAGA, RRAGC, RREB1, RS1, RSAD2, RSBN1, RSF1, RSPO3, RSU1, RTF1, RTKN, RTN1, RTN4R, RTP3, RUNDC1, RUNX1T1, RUSC1, RUSC2, RWDD3, RWDD4, RXFP1, RYR1, RYR2, RYR3, SACS, SAMD3, SAMD7, SAMD8, SAR1B, SARDH, SARM1, SARNP, SART3, SASS6, SAT1, SAT2, SBDS, SBK1, SCG2, SCN2A, SCN3B, SCN4A, SCN8A, SCNM1, SCP2, SCRIB, SCRN3, SCRT2, SCYL1, SDF2, SDHA, SDHB, SDK1, SDK2, SELENOF, SELENOI, SELENOM, SELENOT, SEM1, SENP3, SENP5, SEPTIN5, SEPTIN7, SEPTIN9, SERPINA1, SESN1, SET, SETD3, SETD4, SF3A3, SF3B3, SF3B5, SF3B6, SFRP2, SFXN1, SGCG, SGK1, SGMS2, SGO2, SGPP2, SGSM1, SGTB, SH2B2, SH2D7, SHB, SHD, SHE, SHF, SHOX, SHOX2, SIAH1, SIDT2, SIK3, SIL1, SKA2, SKA3, SKI, SKIC3, SKIL, SKP2, SLBP, SLC14A1, SLC1A4, SLC24A2, SLC24A3, SLC24A4, SLC25A10, SLC25A14, SLC25A16, SLC25A28, SLC30A9, SLC44A1, SLC44A2, SLC44A4, SLC46A1, SLC49A3, SLC49A4, SLC8B1, SLC9D1, SLIRP, SLIT1, SLMAP, SLU7, SMAD2, SMAD3, SMAD4, SMAD5, SMAP2, SMARCB1, SMC3, SMCO4, SMDT1, SMG1, SMG6, SMIM5, SMIM7, SMIM8, SMPDL3A, SMU1, SMUG1, SNAP91, SND1, SNPH, SNRK, SNTA1, SNTB1, SNTG2, SNX1, SNX11, SNX13, SNX16, SNX17, SNX19, SNX2, SNX21, SNX27, SNX30, SNX33, SNX4, SNX6, SNX7, SOCS1, SOCS5, SOCS7, SORBS3, SORT1, SOS1, SOX10, SOX11, SOX14, SOX3, SOX5, SOX9, SP2, SP4, SP5, SPAG1, SPAG5, SPAG6, SPART, SPCS2, SPCS3, SPEF1, SPEG, SPEN, SPG21, SPHK1, SPIN1, SPMIP10, SPNS1, SPON1, SPOP, SPPL3, SPRY3, SPSB1, SPTBN1, SQOR, SRBD1, SRC, SRP19, SRPK2, SRPK3, SRRT, SRSF1, SSBP3, SSH1, SSH2, SSPN, SSR2, SSUH2, ST3GAL5, ST6GAL1, ST6GAL2, ST7L, ST8SIA6, STAC3, STAG1, STAG2, STAP1, STAP2, STIL, STING1, STIP1, STK24, STK25, STOM, STOX2, STRC, STRN, STRN4, STT3B, STUB1, STUM, STX11, STX17, STX1A, STX1B, STX2, STX4, STX5, STX8, SUCO, SULT4A1, SUMO2, SUN1, SUOX, SUPT20H, SUPT6H, SURF4, SUSD3, SUSD6, SV2A, SVBP, SVIL, SVIP, SVOP, SYBU, SYDE2, SYF2, SYK, SYN2, SYN3, SYNE1, SYNJ1, SYNM, SYNPR, SYPL1, SYT1, SYT11, SYT14, SYT16, SYT4, SYT6, SYT7, SYT9, SYTL2, TACC1, TACC2, TACC3, TACO1, TACR1, TADA1, TADA2B, TAF10, TAF12, TAF5, TAF5L, TAF7, TANC1, TANC2, TAOK1, TAOK2, TAPBP, TASOR, TBL1X, TBX20, TCF20, TCF4, TCHP, TDRD3, TEAD1, TEF, TEFM, TEN1, TENM2, TENM3, TENM4, TENT2, TENT4B, TERT, TESK1, TESK2, TESMIN, TET1, TET2, TET3, TEX12, TEX26, TFAP2E, TFAP4, TFCP2, TFE3, TFPT, TFRC, TGDS, TGFA, TGFB1, TGFB2, THADA, THAP1, THAP4, THAP6, THOC1, THOC7, THRB, TIA1, TIAL1, TIAM2, TIMM10, TLCD2, TLE1, TLE4, TLE5, TLK1, TLK2, TLN2, TLR7, TMA16, TMCC1, TMED1, TMED3, TMED9, TMEM63C, TMPRSS15, TMTC2, TMX3, TNFAIP6, TNIK, TNIP2, TNK2, TNKS2, TNPO2, TNS2, TNS3, TOB1, TOM1, TOMM20, TOP2B, TOR3A, TOX, TOX2, TOX4, TPCN1, TPD52L1, TPH2, TPM1, TPM4, TPPP3, TPRA1, TPRN, TPT1, TRA2B, TRABD, TRAF3IP2, TRAK1, TRARG1, TRHDE, TRIB2, TRIM2, TRIM24, TRIM3, TRIM8, TRIO, TRIP10, TRIP12, TRMT1, TRNP1, TRPC1, TRPC5, TRPM2, TRPM4, TRPM5, TRPS1, TRPV1, TSFM, TSHZ3, TSLIG1, TSN, TSTD1, TSTD3P, TTBK1, TTBK2, TTC1, TTC17, TTC21B, TTC27, TTC28, TTC3, TTC31, TTC33, TTC7B, TTC9, TTI1, TTK, TTL, TTLL5, TTLL7, TTPA, TTYH1, TTYH3, TUBGCP4, TUBGCP6, TUFM, TUFT1, TULP3, TUSC2, TUT4, TXNIP, TYW1, U2AF2, UAP1, UBE2A, UBE2F, UBE2I, UBE2K, UBE2O, UBE3A, UBFD1, UBL3, UBL5, UBN2, UBR4, UBR5, UBR7, UBTD2, UBTF, UBXN4, UBXN6, UCHL1, UCK1, UCKL1, UCMA, UFD1, UFL1, UFM1, UFSP1, UGDH, UHMK1, ULK1, UNC5A, UNC5C, UNC5D, UNC79, UNC80, UNK, UPB1, UPF1, UPF2, UQCR10, UQCRC1, UQCRC2, UQCRH, USF2, USH1C, USP18, USP9X, UST, UTP18, UTP20, UVRAG, UXT, VAMP1, VAMP2, VAMP3, VAMP4, VAPA, VAPB, VASH2, VASP, VAT1, VAT1L, VAV3, VCAM1, VCAN, VDAC2, VEPH1, VGF, VHL, VIPR2, VLDLR, VMP1, VPS16, VPS28, VPS29, VPS35, VPS41, VPS4A, VPS50, VPS51, VPS52, VPS8, VSTM4, VSX2, VTA1, VTI1A, WAPL, WASF2, WASF3, WASL, WBP11, WBP2, WDCP, WDFY2, WDFY3, WDR1, WDR11, WDR17, WDR20, WDR26, WDR31, WDR37, WDR41, WDR43, WDR45B, WDR6, WDR70, WDR74, WDR81, WDR82, WFDC3, WHAMM, WHRN, WIPF1, WIPF3, WIPI1, WIZ, WNK1, WNK2, WNK3, WNT3, WNT3A, WSB2, WSCD1, XKR4, XKR6, XPO5, XPO7, XRCC5, XRN1, XRN2, XYLT1, YAF2, YAP1, YIF1B, YIPF1, YIPF4, YLPM1, YPEL1, YPEL2, YRDC, ZAN, ZBTB1, ZBTB2, ZBTB3, ZBTB5, ZC3H4, ZC3H6, ZDBF2, ZEB1, ZFHX2, ZFHX3, ZFPM1, ZFPM2, ZFR, ZFYVE19, ZHX2, ZIC5, ZIM3, ZMAT2, ZMAT5, ZMIZ1, ZMIZ2, ZMYM2, ZNF12, ZNF71, ZNRF2, ZNRF3, ZXDC, ZZEF1, ZZZ3

Column: EVA-17-e13655-s002.xlsx-Table_S13-Unnamed_4
Genes (104): ADAM9, AGFG1, ANO2, AP5S1, ARL6IP5, ARMC1, ASIC1, ASMT, BCL6B, CDC42, CDK9, CETN3, CHP1, CNIH2, CNIH4, CNTN3, COG8, CORO7, CSK, CTIF, DCTN6, DCX, DESI2, DHX9, DMBT1, DUS3L, EPHA6, ERP44, EXOC5, FBXO3, FREM1, GAA, GDF11, GLOD4, GMFB, GNAQ, GNPAT, GPR37, GRIA3, GRIK4, HERC1, ICMT, IDI1, JAG2, KCND1, MACF1, MAP6, MARK3, MAU2, MBNL1, MC5R, MEMO1, MORN4, MSH2, MYNN, NCAM1, NLE1, NLGN3, NOD2, NODAL, NOL4, NQO1, NRP2, NUCB2, OLA1, ORAI2, PBX1, PCDH1, PGBD5, POGLUT2, POLR3B, PPM1B, PPP1CA, PRRT1, PSMF1, PTCD3, PTPRA, PTPRG, RAB23, RAB5C, RAB8A, RC3H2, RFX3, RNF38, SAAL1, SCG3, SERPINF2, SHOC2, SNTG1, SPSB4, SYMPK, SYNPR, SYT1, TBK1, TCF12, TENT4A, TPD52L2, TRHDE, TUFM, UBE2H, UTP6, VAV2, VPS16, XKR7

Column: EVA-17-e13655-s002.xlsx-Table_S13-Unnamed_7
Genes (111): ADAM9, AGFG1, ANAPC1, ANO2, ANOS1, AP5S1, ARL6IP5, ARMC1, ARPC1A, ASMT, B3GLCT, BCL6B, CACNA2D1, CCDC191, CDK9, CHP1, CNIH4, COG8, COL17A1, CORO7, CSK, DCX, DHX9, DMBT1, DNAJB11, DPYSL5, DUSP3, ENTPD4, ENTPD7, EPHA6, ERP44, EXOC5, FBXL17, FBXO3, GABRR2, GEMIN8, GMFB, GRIA3, GRIN1, HERC1, HTR5A, IDI1, ITGAV, JAG2, KCND1, KCTD16, KCTD17, L3MBTL4, LONRF3, LRRC8A, MACO1, MAP6, MARK3, MBNL1, MC5R, MORN4, MRAS, MSH2, MYNN, NCAM1, NOD2, NOL4, NQO1, NUCB2, NUP160, NUP205, OSBPL10, PAIP2B, PAXIP1, PCDH1, PEDS1, PFKM, PGBD5, PHKA1, PPM1B, PPP2R3A, PTPN11, PTPRA, PTPRG, RAB11FIP2, RAB11FIP3, RAB23, RAB27B, RAB33A, RABGGTA, RNF215, RNF38, SERPINB1, SERPINF2, SHOC2, SLC12A2, SLC1A3, SLC5A7, SNTG1, SPA17, ST3GAL2, SYMPK, SYT1, TBK1, THSD7A, TMEM169, TMEM184B, TPD52L2, TRHDE, TSC22D1, TSPAN17, TUFM, UBE2D4, USP12, VAV2, VPS16
